Source: Rummagene, which extracts columns of genes from supplementary tables. Genes are given as human symbols even where the study used another organism, and not in the table's order.

Genes (455): ABCF1 ABI1 ACO1 ACP1 ACSL1 ACTA2 ACTB ACTR2 ACY1 ADD1 ADD2 ADH1A ADH1B ADH1C ADH4 ADH5 ADH6 ADIPOQ AEBP1 AHNAK AHSP AIDA AIMP1 AKR1C1 ALDH1A1 ALDOB ALOX5 ALYREF ANGPTL4 ANK1 AP2A1 AP2B1 AP2M1 APOD APOE APOF ARF1 ARF6 ARHGEF7 ARPC4 ASAP1 ASL ASS1 ATP6V1G1 BLVRB BMP1 BPI BSG BTF3L4 BTK BZW2 CALM1 CAND1 CAPN1 CAPNS1 CAPZA1 CAPZA2 CAPZB CARS1 CAST CAVIN2 CBL CC2D1A CCL18 CCL24 CCN2 CCT4 CCT5 CD14 CD36 CD47 CD59 CD9 CDC5L CDHR2 CES1 CFHR4 CHGA CLIC1 CMAS CMPK1 CNDP2 CNP CPB2 CRIP1 CRISPLD2 CRP CRTAC1 CSNK1A1 CSRP1 CTTN CUL5 CXCL14 CYFIP1 DCXR DDB1 DERA DIAPH1 DIPK2A DKC1 DMTN DNAJA1 DNAJA2 DNAJA4 DOCK2 DRAP1 DTD1 DYNLL2 EEF2 EIF1AX EIF2B4 EIF2S2 EIF2S3 EIF3A EIF3B EIF3C EIF3E EIF3J EIF3K EIF5 EIF5B ELMO1 ENO3 EPB41 EPB41L2 EPRS1 EPX ESD F11R F13B FABP1 FAM114A2 FAT1 FCER1G FERMT3 FHL1 FKBP3 FLNA FLNB FLNC FN3K FRZB FUBP1 FUS FYB1 GAPVD1 GCLM GDI2 GNA13 GNAI2 GNAQ GNAZ GNB1 GNG2 GNL1 GP1BB GPD1 GPT GPX1 GPX4 GRHPR GSPT2 GSTA1 GSTM1 GSTM3 GSTO1 H1-0 H1-4 H1-5 H2AC12 HAGH HGD HK1 HLA-A HLA-B HLA-C HLA-G HMGA1 HMGB1 HMGB2 HNRNPC HNRNPD HNRNPH3 HNRNPK HNRNPR HNRNPU HP1BP3 HPSE HSP90AA1 HSP90AB1 HSPA1A HSPA8 HSPB1 IDH1 IFIT5 IGFALS IGFBP1 ILF2 ILF3 ILK INF2 INHBE IPO7 IQGAP1 IQGAP2 ISOC1 ITGA2B ITGA6 ITGB1 ITGB3 ITIH4 JMJD6 KARS1 KHDRBS1 KIF2A KIF5B KRAS LASP1 LECT2 LEP LRP1 LRRC47 LRRC59 LSM3 LSM4 LYN LZIC MACROH2A1 MARS1 METAP2 MMP25 MMRN1 MNDA MOB1A MPIG6B MPP1 MSH2 MYH9 MYL1 MYL4 NAA15 NAA25 NACA NAP1L4 NAPA NARS1 NBEAL1 NCKAP1L NDNF NPL NPM1 NUCLEOLIN OLA1 OXSR1 PA2G4 PABPC1 PACSIN2 PAFAH1B2 PARK7 PARVB PCNP PCSK6 PDAP1 PDCD10 PDIA5 PECAM1 PFN1 PGLYRP2 PGM1 PIK3CD PIN4 PIP4K2A PIP4K2B PLA1A PLCB3 PLEK PLEKHF1 PLEKHF2 PLIN1 PLIN4 PNP PON3 PPA1 PPIA PPME1 PRAP1 PRDX1 PRDX2 PRG4 PRKACA PRKACB PRNP PRPS1 PSMA1 PSME1 PSME2 PSTPIP2 PTGES3 PTPRC RAB1B RAB27B RAB35 RAB5C RAB6A RAB8A RAB8B RAC1 RALA RALB RAN RANGAP1 RAP1B RAP1GAP2 RAP2B RARS1 RASA3 RBBP9 RBM25 RBM3 RBMX RDX RGS10 RNASE3 RNF40 ROCK1 ROCK2 RPL10A RPL12 RPL17 RPL18 RPL18A RPL22 RPL23A RPL24 RPL27 RPL29 RPL3 RPL31 RPL34 RPL4 RPL5 RPL6 RPL7A RPLP0 RPLP1 RPLP2 RPS10 RPS13 RPS17 RPS19 RPS2 RPS24 RPS26 RPS27A RPS4X RPS7 RPS8 RPS9 RSU1 S100A10 SAA1 SAA2 SAR1A SASH3 SBDS SEC22B SEPTIN5 SEPTIN6 SEPTIN7 SEPTIN9 SERPINA11 SERPINA12 SERPINE1 SH3BGRL3 SHBG SKAP2 SKP1 SLC27A2 SLC2A1 SMC4 SMOC1 SNAP23 SNCA SNRPA SNRPD2 SNX2 SOD3 SORD SPN SPTBN1 SRC SRP72 SRPX SRSF1 SRSF2 SRSF3 SRSF6 SRSF7 SSB ST13 ST6GAL1 STK24 STK38 STOM SUB1 SYNCRIP SYTL4 TAF15 TAGLN2 TALDO1 TAOK3 TARS1 TBC1D30 TCN1 TFPI TGFB1 TJP2 TKFC TKT TLN1 TMA7 TMEM147 TMEM212 TPI1 TPM2 TPM3 TPM4 TRAP1 TRIP10 TSPAN9 TYMP UBE2H UBE2K UBE2O UGDH UGP2 USP15 USP9X VCL VCP VPS13C WAS WASF2 WDR44 WIPF1 WNK1 YBX1 YBX3 YWHAE YWHAG YWHAH YWHAZ ZC3HAV1 ZFAND1 ZYX
Column: Table1.xlsx-Table_S2-Table_S2_Differential_expression_of_proteins_between_MASH_and_non-MASH_samples

Paper: PMC13716732
